Paper: PMC3964839
Source: Rummagene, which extracts columns of genes from supplementary tables. Genes are given as human symbols even where the study used another organism, and not in the table's order.

Column: PRI2014-372653.nxml--Gene
Caption: correlation between ESR1 and the following genes: MUC1, TGFb3, RAB31, and ESR2 (Figure 5; **Table 1**)  Determination of the pathway activity of ERCorrelation with ESR1PGRGATA3XBP1MYBMUC1BTG2TGFb3RAB31HSD17b4ESR2STARD10
Genes (9): RAB31, STARD10, MYB, ESR2, BTG2, GATA3, PGR, MUC1, XBP1
